Paper: PMC9207181
Source: Rummagene, which extracts columns of genes from supplementary tables. Genes are given as human symbols even where the study used another organism, and not in the table's order.

Column: Table_6.docx-0-Gene; Table_5.docx-0-Gene
Caption: Click here for additional data file
Genes (14): ATIC, CAPN10, EDC3, EID3, NCKIPSD, OXLD1, PHOSPHO2, POLE2, POLR3G, SEPHS1, SRXN1, TIMM9, ZNF487, ZSCAN9

Column: Table_1.docx-0-Metagene
Caption: abundances according to gene set variation analysis (GSVA) algorithm and specific cell markers ( **Supplementary Table 1**)  Click here for additional data file
Genes (767): ABAT, ABCA1, ABCB1, ABCD1, ABHD3, ABTB1, ACADM, ACAP1, ACP5, ACTG1, ACTN4, ACTR3, ADA2, ADAM12, ADAM28, ADAM8, ADAMTS12, ADAMTS3, ADCY9, ADGRE1, ADGRE3, ADRM1, AHCYL1, AHCYL2, AHNAK, AHSA1, AICDA, AIF1, AIM2, AKNA, AKR7A3, AKT3, ALCAM, ALDH1A2, ALDH3A2, ALDH9A1, ALOX15, AMPD2, AMT, ANK1, ANKRD22, ANXA5, APOBEC3A, APOL3, AQP3, AQP9, ARHGAP10, ARHGAP15, ARHGAP25, ARL1, ASB2, ASGR1, ASGR2, ATIC, ATM, ATP10D, ATP5F1A, ATP5F1B, ATP5MG, ATP6V1A, ATP6V1B2, AXL, B3GALNT1, B3GALT2, B3GAT1, BACH2, BASP1, BBS12, BCL11B, BCL2, BCL2L1, BCL6, BIRC3, BIRC5, BLK, BMI1, BRIP1, BST1, BST2, BTN2A2, BTN3A2, BTNL8, BZW2, C1GALT1C1, C1QB, C1QC, C1orf162, C1orf54, C2CD4A, C2CD4B, C3AR1, C5AR2, C5orf15, CA2, CALD1, CAMTA1, CAPG, CAPZA1, CARD8, CASP3, CASP5, CASQ1, CAVIN2, CBX6, CCDC88A, CCL1, CCL13, CCL14, CCL18, CCL20, CCL21, CCL23, CCL26, CCL3L1, CCL3L3, CCL4, CCL5, CCNA1, CCNA2, CCNB1, CCR2, CCR5, CCR7, CCR9, CCT6B, CD101, CD109, CD14, CD151, CD160, CD180, CD19, CD1D, CD2, CD200, CD207, CD209, CD22, CD27, CD300E, CD300LB, CD300LF, CD302, CD33, CD36, CD37, CD38, CD3D, CD3E, CD3G, CD4, CD40, CD47, CD48, CD52, CD53, CD55, CD59, CD6, CD63, CD68, CD69, CD7, CD70, CD72, CD79B, CD83, CD84, CD86, CD8A, CD96, CDA, CDC25C, CDC5L, CDC7, CDH2, CDH3, CDHR1, CDK5, CDK5R1, CDKN3, CEACAM3, CEACAM8, CEBPA, CENPF, CETN3, CFHR3, CFL1, CFLAR, CFP, CHRM3, CHST12, CHST15, CLCN5, CLEC10A, CLEC17A, CLEC1A, CLEC4A, CLEC4C, CLEC5A, CLEC7A, CLEC9A, CLIC2, CLIC3, CLTB, CMA1, CMKLR1, CNPY3, CNPY4, CNR1, CNR2, COL23A1, COL4A1, COL4A4, COL5A3, COX7A2L, CPA3, CPM, CR2, CREB1, CREB3L4, CREB5, CRTAM, CRTC2, CRTC3, CRYBB1, CSE1L, CSF1, CSF1R, CSF2, CSF2RA, CSF3R, CSNK2A2, CSRP2, CSTA, CSTB, CTBS, CTPS1, CTSD, CTSG, CTSS, CTSZ, CXCL1, CXCR1, CXCR2, CXCR4, CXCR6, CYBB, CYLD, CYP27A1, CYP27B1, CYRIA, CYTH1, DAB1, DAB2, DACH1, DAPK1, DAPK2, DAPP1, DARS1, DAXX, DAZAP2, DBNL, DCAF12, DDX17, DDX55, DEPDC5, DGKH, DHFR, DLC1, DLEU7, DLL4, DNAJC12, DOC2B, DOCK9, DPP4, DPYD, DRC2, DUSP14, DUSP2, DUSP6, DYNLL1, DYRK2, EGR3, EIF1, EIF3M, EIF4A1, ELMO2, ELMOD3, EMP1, EMP3, ENC1, ENG, ENPP1, ENTPD5, ERBB3, ESCO2, ETS1, EVI5, EXO1, EXOC6, EXOSC9, EZH2, F11R, F12, F13A1, FABP1, FABP5, FADD, FASLG, FBXO30, FCAR, FCER1A, FCER1G, FCGR1A, FCGR2A, FCGR2B, FCGR2C, FCGR3A, FCGR3B, FCN1, FCRL1, FCRL2, FCRL3, FCRL4, FCRL5, FCRL6, FCRLA, FERMT3, FES, FFAR2, FGF18, FGF2, FGF7, FKBP4, FLT3LG, FN1, FOSB, FOSL1, FOXP3, FPR1, FPR2, FRAT2, FRMD4A, FST, FSTL1, FTL, FUCA1, FURIN, FUT4, FUT5, FYN, FZD2, FZR1, GAB3, GABARAP, GASK1B, GATA2, GATA3, GATM, GBP3, GDE1, GEMIN6, GFPT2, GIPR, GLIPR1, GLS2, GLUD1, GM2A, GMPR, GNAI1, GNG7, GNLY, GPR137B, GPR18, GPR183, GPR25, GPR27, GPR65, GPRC5C, GPSM3, GPT2, GPX1, GRB2, GREM2, GRIN1, GSS, GSTA4, GUSB, GZMA, GZMH, GZMK, GZMM, HAL, HAPLN3, HAVCR1, HDAC9, HDC, HDGFL2, HELLS, HEY1, HIGD1A, HIVEP2, HK3, HLA-DMB, HLA-DOB, HLA-DPA1, HLA-DPB1, HLA-DQA1, HLA-DQA2, HLA-E, HNMT, HOXA1, HRH1, HS2ST1, HS3ST1, HSD11B1, HSPA4, HSPA6, HSPB6, HTR2B, HUNK, HVCN1, IARS1, ICAM2, ICAM3, IDH3A, IFI16, IFITM2, IFT80, IGF1, IGF2, IGFBP5, IGSF6, IKZF1, IL10RB, IL12A, IL17A, IL17C, IL17F, IL17RA, IL17RC, IL17RE, IL18BP, IL1RN, IL21R, IL23A, IL26, IL2RB, IL32, IL34, IL3RA, IL4R, IL5RA, ILDR1, INKA2, INPP5F, IRAG2, IRF1, ISM2, ITGA2B, ITGA4, ITGA9, ITGAL, ITGAM, ITGB1, ITGB2, ITGB4, ITIH2, ITK, IVNS1ABP, KANK2, KDM4C, KIF11, KIR2DL1, KIR2DL2, KIR2DL3, KIR2DS1, KIR2DS2, KIR2DS4, KIR2DS5, KIR3DL1, KIR3DL2, KIRREL3, KLF5, KLHL21, KLHL7, KLRC1, KLRF1, KLRG1, KNTC1, KRT23, KRT80, KRT86, L1CAM, LAIR2, LAMC1, LAMP2, LAMP3, LCK, LCORL, LDB3, LGALS1, LGMN, LILRA5, LILRB5, LIME1, LIPA, LMNB1, LONRF3, LRP1, LRRC32, LRRC42, LSP1, LST1, LTC4S, LTK, MAGED1, MAK, MAN1B1, MAPK7, MARCKSL1, MARCO, MBP, MC5R, MDH1, METRNL, METTL21A, MFAP3L, MGAM, MICA, MICAL3, MICB, MINPP1, MLST8, MMD, MMP12, MMP15, MMP25, MNDA, MOCOS, MPL, MPZL1, MRC1, MS4A1, MS4A2, MS4A6A, MSRB1, MYC, MYL6B, NAA16, NCAM1, NCF1, NCOA4, NCR1, NCR2, NDUFB9, NEFL, NFATC2IP, NFKBIA, NIBAN3, NKG7, NME8, NOL11, NOS2, NOTCH3, NPL, NR4A3, NRP1, NRP2, NTRK1, NUCB2, NUF2, OFD1, OGT, OSBPL1A, P2RX5, P2RY10, P2RY14, PARVG, PDCD1, PDCD1LG2, PDCD6, PDE4B, PDE6C, PDGFRL, PDIA4, PDPN, PELO, PGGHG, PHLDA1, PHRF1, PIK3IP1, PILRA, PKD2L2, PKM, PLA2G4A, PLAU, PLEK, PNOC, PNPLA6, PORCN, PQBP1, PRC1, PRDX1, PROK2, PRSS23, PSAP, PSAT1, PSMC4, PTGDR2, PTGER2, PTGES2, PTGIR, PTGS1, PTGS2, PTRH2, RAB1A, RAB27B, RAB38, RAE1, RAET1E, RALB, RARA, RBMS3, RCSD1, RDX, REPS1, RETNLB, RETREG1, RGS1, RGS16, RHOA, RNASE2, RNASE3, RNF125, RNF128, RNF141, RPL37A, RPS24, RPS7, RPS9, RRAGD, RRP12, RTKN2, RUBCN, RUNX2, RYR1, S100A12, S100A4, S100A8, S100A9, SAMSN1, SAV1, SCG2, SDCBP, SEC14L1, SELE, SELL, SELP, SERTAD2, SETD7, SFXN3, SH2D6, SH3KBP1, SIGLEC1, SIGLEC10, SIGLEC14, SIGLEC5, SIGLEC6, SIGLEC7, SIGLEC8, SIGLEC9, SIK1, SIRPA, SIRPG, SIT1, SKAP1, SLA, SLAMF9, SLC15A3, SLC18A2, SLC25A37, SLC35B3, SLC6A4, SLC7A7, SMAD4, SMCO4, SNURF, SORL1, SOX5, SP100, SPCS3, SPIB, SPP1, SRA1, ST3GAL6, ST8SIA4, STAB1, STAC, STAP1, STAT5A, STAT5B, STEAP4, STX4, SYNM, TACSTD2, TAGAP, TAL1, TBX21, TCL1A, TEX264, TFEC, THBD, THUMPD2, TIGIT, TIMM13, TIPIN, TLR8, TLR9, TMBIM6, TMED2, TMPRSS3, TNFAIP2, TNFRSF10C, TNFRSF11A, TNFRSF17, TNFRSF1A, TNFRSF6B, TNFSF14, TNIP2, TOGARAM2, TOX4, TPK1, TRADD, TRAF1, TRAF3IP2, TRAT1, TREM1, TREM2, TREML1, TREML4, TRIB2, TSLP, TXNIP, TYRO3, UBA52, UBASH3A, UBD, ULBP1, UPK3A, UPP1, UQCRB, USP9Y, VCAM1, VIM, VNN1, VNN2, WIPF1, WNT5B, XPO6, XRCC6, YBX2, ZAP70, ZCCHC2, ZCRB1, ZEB2

Column: Table_3.docx-0-Gene
Caption: Click here for additional data file
Genes (69): ADGRB1, ALKAL2, AQP10, BRME1, C1orf50, C2CD4B, C2orf66, C9orf153, CA10, CCDC110, CCR8, CDC37L1, CFHR4, CIMAP2, CMC4, CTTNBP2, CYP2J2, CYP3A4, DDR2, DIRAS3, DNAAF11, DNAJC6, DNER, DOK5, EPHB3, ETV1, FAM3C, FNDC9, GAP43, GATA2, GPR153, H2AC7, H3C4, H4C11, H4C12, HESX1, HSPA6, IGFL2, IL13, ITPKA, KAT14, KIR2DL4, LECT2, LINGO4, MEIKIN, MTCL1, MTCP1, PAQR6, PET117, PLPPR2, PWP2, RAI14, REG1A, RHOD, ROBO3, SPIN4, SRPX, TEDC2, THAP10, TMIGD1, TNFRSF13B, TRH, TTC9B, UPK2, USP18, XKRX, ZFP69, ZNF416, ZNF749
